Gene lists read by software from the paper's tables and supplementary files (Rummagene). Names were converted to human gene symbols, whatever the organism studied; row order is not kept.

Genes (7): CX3CR1, MYO9B, ADPGK, GAPDH, SLC7A8, ATP6V1F, RNF135
Column: 9987367.f1.docx-0-Genes

Paper: PMC12303652
